Gene lists read by software from the paper's tables and supplementary files (Rummagene). Names were converted to human gene symbols, whatever the organism studied; row order is not kept.

Genes (56): ABRAXAS1, ALOXE3, ATP11B, ATP6V1B2, B9D1, COQ10B, CORO1B, CRTC3, DESI2, DHX37, DNAJC6, DPY30, EIF5A, ELOVL5, FBXO34, GLYCTK, GPR85, HCK, HDAC9, HRH1, HYCC1, IDI1, IFI44L, ILRUN, KCNMA1, LIN7A, MAP2K7, MAP3K7CL, MBNL1, MLLT3, MTRFR, NAP1L4, NIPA1, NMI, OR6C6, OSGEPL1, PCDH18, PCIF1, PGAP4, PPA1, RAB3IL1, SCN2A, SGK1, SIM2, SIRT4, SLC7A2, SNX27, SP3, SPIDR, SPTA1, SYNDIG1L, TLR3, TRAF5, TTLL4, UHMK1, ZNF384
Column: 13148_2020_858_MOESM2_ESM.xls-Table_1-Unnamed_15
Caption: reproducible and found 87 DMPs shared between the mevastatin and atorvastatin treatments (Additional File **2**)  Additional file 2 – Supplementary Tables. Table S1: Details of shared DMPs between mevastatin and atorvastatin-treated SGBS cells. Table S2: Details of CpG results in SGBS statin-treated cells in already reported to be associated wih BMI and T2D incidence

Paper: PMC7222462
